Gene lists read by software from the paper's tables and supplementary files (Rummagene). Names were converted to human gene symbols, whatever the organism studied; row order is not kept.

Genes (29): PAX5, NFYB, FDX1, SP4, DLST, HNF4G, TCF12, DLD, HSPA1A, PDHB, SDHB, EGR1, NR2F2, USF1, SP2, GAPDH, ATP7B, ATP7A, E2F6, SLC31A1, DLAT, IRF3, NR2C2, PBX3, NFYA, LIAS, HNF4A, ACO2, SP1
Column: 13062_2026_968_MOESM6_ESM.docx-0-Gene

Paper: PMC13813763
